Paper: PMC11402617
Gene lists read by software from the paper's tables and supplementary files (Rummagene). Names were converted to human gene symbols, whatever the organism studied; row order is not kept.

Column: main.nxml-Table_1-Gene
Genes (8): TBP, SLC5A1, SLC2A2, SLC1A1, SLC2A1, SLC6A19, HMBS, RPLP1
